Gene lists read by software from the paper's tables and supplementary files (Rummagene). Names were converted to human gene symbols, whatever the organism studied; row order is not kept.

Genes (25): ACSM1 AMACR AOC1 CACNA1D CCK CD177 CYP3A5 DLX1 DNAH5 F5 HOXC4 HOXC6 HOXD10 HPN INSM1 KCNG3 LSAMP MS4A8 OR51E2 PDLIM5 PENK SIM2 SLC2A5 SV2B TMEM45B
Column: ott-10-3225.nxml--Gene_symbol
Caption: and GSE55945 (Figure 2A), and the fold change and adjusted P-value are listed in **Table 1**  The identified 30 common DEGs in GSE46602 and GSE55945Adjusted P-valueACSM1AMACRAOC1C1QTNF3-AMACRCACNA1DCCKCD177CYP3A5DLX1DNAH5F5HOXC4HOXC6HOXD10HPNINSM1KCNG3LINC00844LOC100287413LSAMPMS4A8OR51E2PCA3PDLIM5PENKPRCAT47SIM2SLC2A5SV2BTMEM45B

Paper: PMC5499856
